Gene lists read by software from the paper's tables and supplementary files (Rummagene). Names were converted to human gene symbols, whatever the organism studied; row order is not kept.

Genes (6): APC, MLH1, MSH2, NF1, PMS2, UNK
Column: v1.xml-Table_2-Gene_s_Mutated_in_Germline

Paper: PMC7925361
